Source: Rummagene, which extracts columns of genes from supplementary tables. Genes are given as human symbols even where the study used another organism, and not in the table's order.

Genes (848): RAB33B, NKPD1, ZNF774, CD302, BTG1, RET, RFX3, PLCD1, SRD5A1, ELMO1, CLN3, SNAI1, PELI2, TMEM8B, DORIP1, TG, SLC17A5, TMEM94, SERPINB2, SEC31B, CSGALNACT1, YPEL5, RHBDF2, TLR6, HTRA3, DOCK1, TSSK3, MROH6, CYTH4, EPAS1, NFE2, FAM168A, CSF3R, CCDC159, SH3TC1, GCNT1, MYOM2, FOXN3, JUN, SCARA5, XYLT1, TNS1, TUBA1A, SUPT3H, GOLGA8M, CCT6B, STX4, RCBTB2, ZFP14, RAB3C, LENG8, KCNA3, ZNF296, SMAD3, NBPF15, AGO3, LILRB4, DIP2A, ARHGAP26, SIGLEC10, SMPD3, CKB, HIPK2, RAP1GAP2, RPS6KA2, SAXO4, APBB1IP, ERN1, SLC24A4, PDGFC, CCDC68, DQX1, RUFY4, DRC8, CDK5RAP3, PHLDA1, RBM44, GPR162, CALHM2, ZNF613, FCER2, SGK1, PLEKHM3, DNASE2, OLFML3, TRPM8, ZNF425, TSPAN10, ADAM20, KCNMB1, AGRN, SEL1L3, YPEL2, MS4A14, GPER1, PRCP, PKIB, MAGEF1, GLT1D1, ACSF2, GUCY1A2, SLC37A2, FGD3, BCL3, SIRPB2, NFKBIL1, KCNQ1, PDLIM1, SKIDA1, ADD2, APOBEC3F, RNF144B, MYH15, MAP3K12, TLR10, INTS6L, ADCY4, MSR1, THEMIS2, HMOX1, PLD1, KRABD4, TTC14, CAMK1D, TNFSF14, DISC1, NBPF12, KLF7, ZFYVE16, PARP15, CACNB4, TRAF3IP2, RNF24, N4BP2L1, ABTB3, AZIN2, SORL1, PRDM1, RYBP, IRF4, FGD2, SDS, APOBR, ANO8, TLR1, RGS3, NCOA2, BASP1, ARRDC5, ZNF396, BIN1, ITGAX, FMNL1, ABCA7, LSP1, MAP3K7CL, CALCOCO1, LHFPL2, TNFSF4, ACAD11, CTSS, MMP19, TOM1, FKBP11, GBP2, SLC2A14, NIPSNAP3B, HLA-DMB, CCNI, GFRA2, HEXIM1, CCDC7, EFEMP2, ZNF366, DENND6B, CTNND1, PARP10, CD244, LGALS2, GTF2IRD2B, RUNX2, TMEM86A, SNX29, FBXO32, CRLF2, RRAGC, KYNU, FCHO2, TP53INP1, GM2A, ZKSCAN8, CCDC30, ELF4, KLF2, LY86, BAIAP2, ZHX2, BEGAIN, RXFP1, CA11, RTN2, IQSEC2, OASL, TCF23, MYO7B, PTPRH, UCP3, ZNF862, SAT1, CTSK, DHX58, ZSCAN2, NABP1, EGR1, F13A1, KLHL6, ZNF493, SLC8A1, SLC6A13, IL31RA, GLIPR1, BRI3, ATG16L2, GATAD1, ZMYM6, FGF18, CADM1, CNTNAP2, ARL17B, SLC4A4, DAPP1, COL25A1, CHST12, SECISBP2L, BNIP3L, LTBP4, AMACR, DEPTOR, STX16, ARHGAP9, VAMP1, KRABD2, NOTCH2, CIROZ, ACSBG2, UTRN, ZNF501, KPNA5, CHD2, PRH1, GABARAP, WBP1, INO80D, RGS2, OLIG1, SKOR1, CCDC88B, ZNF484, RBMS2, THSD1, KCNK10, RAP1GAP, RSAD2, MBD6, ADPRM, FBXL20, RALGAPA2, CAPN3, FBXO39, TMEM63A, ARL5C, DNAJB2, ZC3H6, HSPA2, HEBP1, ST8SIA6, IL16, FLNB, TXK, STAB1, HBP1, ERO1B, LRP1, NCALD, KCNQ3, NEDD9, PTPRN2, COL5A1, CREBBP, ZBTB46, MYOM1, ESRRB, H6PD, LEAP2, ONECUT2, GALNT4, HLA-DPA1, RAB40B, FANK1, FHDC1, AHNAK, GRID2IP, EXD3, RPH3AL, IRF7, CNNM2, GATAD2B, CNTN4, SYNRG, ZNF20, PHACTR1, RABGAP1L, ZNF277, CCNG2, GPC2, NOXRED1, ARTN, HNRNPA1L2, LRP10, TMEM116, FBXO15, SLC4A8, POU2F2, TMC4, HSPBAP1, KCNIP2, PSAP, NCOA3, ZNF577, ABCA6, SNX32, RBM34, ATP7A, PLBD2, IL3RA, MANBA, ZBTB22, CLN8, EVI2A, NBPF20, PPP2R5B, ARHGAP25, C12orf76, XAF1, P2RX1, CNR2, IRS2, TFEC, BCAS3, STARD10, PLB1, MAFB, GAB1, MILR1, TEX22, SPMIP4, FBXL13, KIAA0513, PIK3R6, ZNF385C, LPP, IL10RA, ZNF181, ABTB2, DENND5A, CD44, SYNJ1, RNF213, SH3BP4, TEC, ZNF117, PICK1, DPEP2, NOG, TMEM144, LRRC37A, SOS2, SOCS1, IGFLR1, SLC16A5, SLC44A2, NTNG2, ZNF843, SIDT2, DST, TDRD7, IGSF6, GGA2, CREBRF, CLIP2, ZMAT3, SRGAP1, SMAD9, HAMP, TP53INP2, NCAM2, RFFL, ERV3-1, CD300A, TNXB, ZC3H3, MAFA, ELK3, TLE1, NUDT13, NSMAF, SYCP2L, SH2D3C, TIGAR, MOB1B, SLC25A20, SLC25A35, TMEM229B, GPATCH2L, THNSL2, SLC10A7, DNAJC5B, EVL, MAN2A2, TFEB, SPON2, ATP2B4, CASS4, PLXNB3, PPM1M, TNFSF13B, GOLGB1, FOXP2, UBN2, RMDN2, TSC22D3, IMPG2, PRKCB, CDH23, LDLRAD2, TTC21A, SLC38A6, CACNA1D, MGLL, DENND1B, TIFA, ACTMAP, ZC3H11A, LPIN3, DNAJC28, SDK1, LILRB2, STXBP1, RASGRP4, ZNF391, TMEM176B, LTK, FGF17, MEFV, SRGAP3, SIGLEC6, NLRP1, SLCO3A1, KIF17, RIN3, COL23A1, ZNF658, PHLDA2, GPRC5C, CIMAP1B, LPAR2, NMUR1, MS4A7, SEZ6L, TRMT10B, P2RX7, SGSH, SIGLEC1, APOC2, SYNE1, RASA4B, GHRL, CDK19, FAXDC2, CCDC191, LIMA1, SERPINF1, ZNF555, HCN2, AXL, TMEM38A, TMEM169, CD74, STAT2, DNAH1, ZNF571, BCO2, NBPF1, C1QTNF6, MADCAM1, TRPM4, BBS9, CUX1, TIMP2, NEB, HAVCR2, KLF4, LMF1, DLX4, SPATA7, TAGLN, ZNF581, NBEAL2, RNPC3, ATP6V1C2, GTF2IRD2, AOAH, ATG4C, ZNF251, ZFAND3, PROM2, WIPI1, NEURL2, HLA-E, ASAH1, TSGA10, PRAF2, DAPK2, ADAM8, NAIP, TRAF1, SWT1, PUS10, RBM47, ABHD4, GRID1, HMBOX1, GPR146, ZNF713, GIMAP8, LMNTD2, RARG, PLXDC1, PRAM1, TNNI2, YPEL1, TKTL1, WDPCP, NEIL1, HLA-DRA, SLC7A11, ADGRB1, AMPD3, DDX60L, KIZ, ATOSB, MYO15B, NCOR2, GOLGA1, TCP11L2, SNX18, LRRC27, PECAM1, PARP9, RAB4B, SERINC5, ARHGAP6, BTG2, GMIP, CLCF1, PCNX2, BTN3A2, MLXIP, HES1, BTN3A1, SENP7, ZNRF1, IDNK, VAMP5, SLC9B1, JAML, MCC, POLR2J3, ATG14, ZFYVE1, CBLB, ZFYVE28, DDIT4, HEATR5A, THAP2, CFP, RNF130, C18orf32, CLEC18B, KCNE3, GARIN1A, ACY3, MAP4K1, DTX4, DOCK4, CEP104, TMPRSS9, SPATC1, TBX1, RUNDC1, ADRB2, LASP1NB, PTK6, CCR5, KLHDC1, CUEDC1, TET1, YPEL3, PLA2G6, C9orf72, SCUBE1, CCDC40, HYPK, MS4A2, TESMIN, PIK3IP1, TBC1D32, SLC26A11, STX7, ZCWPW1, CLMN, MX2, EFHC1, JAK2, ZNF490, ZNF596, CLK4, PIEZO2, KCNC3, CD36, EFHB, IFI30, ZNF606, HLA-DMA, ZNF608, CSMD3, PRKCE, IER5L, CTSO, POLD4, CAMKV, NAPSA, ACER3, EFCAB12, BRD10, IL18, MAP2K5, ZFP3, PNPLA7, ARL15, PKIG, MYO5A, TPTE2, ZNF226, NEK3, RAB11FIP4, SLC12A8, MAMSTR, PRR5L, SYF2, PDE1B, SPAG8, SLC48A1, ZNF83, IFIT2, RHOB, PMEPA1, MYEF2, SLC27A3, PIWIL4, TBC1D19, LBX2, FRY, RDH5, GIPR, DNM3, ZNF585A, CLHC1, CSGALNACT2, KANSL1L, MAP2K6, CUBN, RRH, DBP, DENND4C, LCP2, ASAP1, AP1G2, ZNF211, NAV1, IGF1, PDE4B, SERPINI2, ATOSA, RERE, MPZL2, PAQR8, LRRC37A3, C2orf72, RBM33, MPEG1, MPZ, AVIL, ANKRD10, CCDC146, MTMR11, CES1, SLC15A2, ITPRIPL2, CDK20, RIGI, F2R, PLCB2, CCNYL1, KRABD5, ALDH2, TSPAN2, RAB27B, NHLRC4, SLC14A1, DCLRE1C, TBC1D2, PTPRC, SLFNL1, EFCAB13, GLRX, ZNF467, DDAH2, ME1, ADAMTS10, CD72, PARP12, VAMP4, GNG7, NBPF11, HEXIM2, GADD45B, XPA, ANKRD50, KIT, CBX7, SDK2, SMAP1, SAT2, VPS13B, RSRP1, MSI2, TESK2, ITGB7, IQSEC1, CSF1R, GABARAPL1, DACT3, CIITA, PFKFB2, FAAH, PYROXD2, SRGAP2B, ADGRL2, FMN1, FER, RHOC, ATXN1, SH3PXD2A, VMAC, SP140L, SPOCK1, KDM6B, PPFIBP2, SMARCD3, KDM4C, ZFP28, SLC39A1, ACCS, PDE4DIP, COL9A2, SCARB2, CRYZL1, ADCY6, CDKN1C, PNRC1, GPR85, FRMD4A, BCL6, SLC4A3, SNX21, PTGS1, NIPAL3, ERMAP, ABAT, CLEC2D, AHCYL2, NFXL1, ARRDC3, RUFY3, CDK18, TTLL3, PCMTD1, BCORL1, COL24A1, HTR2B, DEGS2, LY9, MYO18A, PHF21A, RASD1, ZNF846, REEP1, CD86, CACNA1E, IFI16, LILRB3, WDR49, SPINT1, FTH1, ABTB1, TBC1D17, TTC28, ANGPTL6, HSPG2, ZNF461, WDFY2, CDKN2B, SIGLEC15, GPCPD1, SMIM14, MAPK8IP3, ADAM23, OMA1, LILRA2, MYO9B, TXNIP, TSC22D2, BMF, TPM2, TP53I13, IGIP, ATP10D, HSD17B11, PREX1, PLEKHH1, FOSB, PLXNC1, BBS10, RGL1, PHYKPL, RFX8, STAT5A
Column: mmc3.xlsx-Gene_lists-Unnamed_25

Genes (861): MAD2L1, SACK1D, NDUFS8, TRAIP, CDC6, MTHFD1, CDKN3, PBK, ZGRF1, UHRF1, NUDC, SUMO1, NCAPG2, KIF14, CCDC34, CDC45, ZNF367, CCNE1, WDR3, PDSS1, SLC38A5, ETV4, NXT1, STIL, ANK2, ZNF584, EIF2B3, SLC7A5, GLO1, RNF157, ARHGEF16, STK17B, ZWINT, TRAF3, CORO2A, TFAM, KHK, SLIRP, DNAAF5, SYCE2, RANGAP1, PTGFRN, EIF5A, DDX39A, EI24, WDR76, NANP, BTBD6, MRPL11, CHEK1, SAE1, SLC43A3, PLCXD1, VCP, DNPH1, TTLL12, GTF3C6, TREML2, IMP3, IL1RAP, GADD45GIP1, DLX1, COL15A1, SPC24, CCND3, MTERF3, KIF11, PRDM8, AIRIM, SLC7A1, CCDC150, TGFBR3L, AUNIP, ALG14, DBN1, MYOF, UBE2M, RAPGEFL1, FUT8, PTTG1, COCH, EXOSC3, NEIL3, HSPH1, CKS1B, CNOT9, PPRC1, MAGOHB, SLC25A22, FLVCR2, CDCA7L, CYB5D1, MRPL41, GPSM2, COA3, GRWD1, FANCD2, PC, CCNA2, LDHA, TOE1, ALDH18A1, RUMY4, PTRH1, ENDOD1, CEP78, PRMT6, JMJD8, MCM10, PRRT4, UQCR11, FADS1, UQCR10, NUP85, RMI2, SLC25A11, BCL7A, LAS1L, CCDC15, DTD1, MYBBP1A, GOLM1, MATK, MCM6, HAT1, ELL2, SRD5A3, TELO2, SF3A3, HSP90AA1, UBE2E2, CNOT12, WWC1, IL2RA, ERI1, TSEN15, GPT2, NEXN, BUB1, DEPDC1, MMD, RFC3, KIFC1, NDUFAB1, ECE1, LRRCC1, FUOM, PUF60, PSMD14, PA2G4, ISOC1, SLC39A8, ANAPC11, RNASEH2A, EIF4E, NUP188, TUSC2, SCRIB, LOXL1, TUBG1, EZR, TMEM107, NSD2, RUMY2, ARHGEF39, RCCD1, WT1, CDC20, POLR3K, TYMS, PROK2, WASF3, LONP1, ENO1, CFAP263, TREM1, GTPBP4, BATF3, GINS2, POLR1C, TCTN2, XBP1, HMGN2, PPIL1, EBNA1BP2, TONSL, PLCB4, HAUS5, RHEBL1, PARK7, POLD3, FDPS, MRTO4, TCF19, CEP55, EHD4, MAD2L2, CTPS1, IPO4, TMPO, DBF4, NOP58, SLC16A1, PLEKHF1, AFG2A, KATNB1, LAGE3, PRIM1, FANCI, DBNDD1, SHCBP1, CDC25B, NUP155, LBR, FDXACB1, FERMT1, U2AF2, CDC7, MRPS7, PKMYT1, NCAPH, TUB, PIF1, BMP2, AGT, NDNF, TIMM8B, TRIB3, CDCA4, RAD1, RACGAP1, TMEM160, PSME3, ZMYND19, DSCC1, SRM, UQCC4, MASTL, WDR5, TOMM5, FARSA, UQCC2, SOD1, LRRC20, CYC1, PI4K2B, UTP20, BOLA3, PGAM5, DAD1, CSTF2, RFC5, BLM, HACD3, GINS3, PTPN3, CCL2, SNRPB, LYAR, IL15RA, DHODH, MRPL4, BCAT2, LDLR, ICMT, MT1G, OAF, TBC1D4, GMNN, CCNF, FABP5, MCEMP1, APBB2, CCT5, MSH6, SHQ1, CCND2, ELANE, HJURP, PLAUR, DTYMK, RRP12, PRELID1, TOMM40, ZNRF3, GEMIN5, MNS1, LIN9, RPP25, TIMM8A, NDC1, HYOU1, ASF1B, PPIH, GALK1, SIGMAR1, GNB4, MANF, WDR90, CASZ1, SUV39H1, AURKB, EXOSC4, CENPH, POLR2I, C1orf216, NAXE, TICRR, NDUFB6, KIF15, RBBP7, HNRNPR, TRNP1, NIT2, CENPW, TYSND1, PRTN3, SLC6A9, ARPC5L, ETV5, PTPRU, DUT, BCAT1, CDCA5, CENPE, SNRPG, EBP, ESCO2, SIVA1, COMTD1, GEMIN4, CENPU, OXCT1, IQGAP3, LGALS12, TRMT6, ADCK2, OSBPL3, SLC1A5, STMN1, KCNK5, PRKDC, DHCR7, FBL, ANKRD22, THOP1, RAB39A, FIRRM, KIF2C, SNRNP25, DNAJC9, LRP3, NUP205, NBL1, ECT2, ARHGAP21, TIMM22, DIAPH3, SSB, CABLES1, PHB1, LMNB1, CCT2, SLC29A1, PGK1, TDRKH, DEK, POMP, FASN, FAM222A, BORA, DUSP5, HIP1R, PRPS2, SVIP, MAP3K21, DKK2, VDAC1, PLCL2, EMG1, PSMB3, DHCR24, DLGAP5, DEPDC1B, PRC1, VRK1, TMEM177, LRRC59, ZNF598, DCBLD2, FH, CCDC86, CAMSAP2, ARPC1A, RPGRIP1L, C1orf74, E2F1, CISH, KCNG1, NCLN, NUTF2, CIDEB, RUMY3, SMC1A, CCNE2, NUDT15, POLE3, THOC3, PAK5, SNRPC, RNF126, SLC45A3, TOP2A, GNPNAT1, CDR2L, ERH, CACYBP, SGO1, SLC25A19, IL7R, TIPIN, MRPL20, PSAT1, XYLB, STIP1, IVNS1ABP, KREMEN1, CPXM1, PEBP1, CYP1A1, FEN1, NOL6, SPDL1, MAK16, FBXO5, FANCA, MIS18A, SLPI, SRRD, ZNF724, NCAPG, FOSL1, EML5, NETO2, DONSON, ELAVL1, ZMYND10, CALM2, SKA1, CD320, SPATS2L, HMMR, PSRC1, PRADC1, NOLC1, CDT1, FAAP24, OIP5, LCLAT1, PVR, RAD21, SMKR1, PHPT1, RPA1, INHBA, ZNF519, ARHGAP11A, ACY1, GDF11, RAN, ALDH1B1, DGCR8, RNF26, UMPS, DAZAP1, FSBP, ATAD2, ASAP2, KREMEN2, FBXO43, MRPL13, PES1, COX5B, CENPL, E2F7, EPDR1, FKBP4, RIN1, RUVBL1, RAD51AP1, PDCD5, PIM1, TPX2, LAPTM4B, POLD1, MIPEP, TNF, MPHOSPH6, GCSH, IFRD2, HIRIP3, TSLIG3A, EIF4EBP1, MCAT, CENPM, STOML2, TUBA4A, DYRK3, RUVBL2, TK1, POLR3G, SLAIN1, MRPL17, IL17RC, PUS1, DUSP2, POLQ, SLC3A2, HMGB2, XPO5, KIF23, TTK, RAC3, SLCO4A1, MCM5, NOC2L, TUBA1B, RFTN1, TSKU, CETN2, DDX56, BMAL2, NIP7, SPC25, DNAJA1, WDR18, TMEM147, FANCG, FADS2, KNL1, MRPL24, RRM2, SEH1L, PEX11G, DCLRE1B, AHCTF1, RAD54B, GGH, TIMM50, TSR1, RRP9, HLTF, S100B, RASL11A, SPRED2, HSPA8, HSPD1, TIMELESS, MXD3, CASP8AP2, CENPF, RBL1, ALDH1L2, MCM3, PUS7, CCDC138, PLK1, PCLAF, KIF21B, APOBEC3B, JMJD4, MOK, CRYZ, METTL2B, RADIL, GAR1, SNU13, WDR77, NOP10, EIF2S2, PHF19, CCDC170, DOHH, APBB1, FNIP2, PMP22, TIMP3, PSMA7, HRH1, SLC25A10, CLUH, RBBP8, TRAP1, PLK4, TOPBP1, FANCE, HGH1, TAGLN2, PCNA, NRGN, SFXN1, HAUS7, DHRS9, MRPL51, ADCY1, TRMT10C, PRPS1, TIAM1, TUBB6, ACTL6A, NUDT1, CKAP4, GNG10, ZNF280B, NDUFS5, RDH10, PSMC3IP, SDF2L1, DPYSL3, CDKN2C, CFAP20, SPR, SDHAF3, CTNNAL1, TERT, BRCA2, ATAD3B, HSPBP1, GAMT, ERFE, CHAC1, CLPP, GRPEL2, DDX11, MRPS26, MELK, PASK, NUP93, GPRIN1, CHAC2, RRM1, HNRNPAB, DDX21, DSN1, POLE, UBE2T, NEK2, NME1, RGCC, FAM81A, EXOSC2, BUB1B, SGO2, ASPHD1, POLE2, ZNF850, NDUFAF2, SLBP, UNG, NEMP1, KIF18B, POC1A, NOCT, GNAZ, PGAM1, RPL22L1, SCD, TBX3, FIGNL1, KIF24, CCDC167, NHP2, COQ3, CHAF1A, ASS1, HAUS8, PRNP, PSMD1, TACO1, GCH1, ANLN, CCNB1, EXOSC9, SNRNP40, KNOP1, MMS22L, CENPO, TMEM64, SH3TC2, SURF4, PBX4, IL12A, NT5C3B, ARL2, UBE2S, AEN, TIMM10, SMYD5, ZCCHC17, TRIAP1, CIT, TCOF1, XRCC2, PDE4D, CHAF1B, CEP85L, TNIP3, NOC4L, DDX55, EXO1, SLC39A14, UBL5, PNO1, RAD51C, WDR89, USP2, GRB10, NDUFS6, NUP107, ZNF593, NUDT8, LRP8, IKZF2, CAD, MIF, PRDX4, MFSD2A, CYP51A1, PKM, DCTPP1, C1QBP, PAQR4, ACOT7, SFXN2, URB2, PEX10, SLC25A15, SUV39H2, TRIP13, LRR1, UBE2C, MCM2, COL27A1, NTMT1, CISD3, SPATA33, STAMBPL1, NDUFB7, MRPL12, PDAP1, TEX30, CKS2, SPRY2, CCDC124, TXNDC17, MCM4, NAA50, TUBB4B, RHOH, FBF1, HSPE1, CDC42EP3, FAIM, RNPS1, APRT, E2F2, PPP5C, SAAL1, LIG1, ANKLE1, ATAD5, IPO11, GINS1, DKC1, DTL, C4orf46, CYCS, RFC4, DPCD, HSPA4L, TEX10, HSPA9, ENDOG, C8orf33, RIBC2, INCENP, RPL39L, SHMT1, STON2, CMSS1, ITGB1BP1, MND1, YWHAH, LSM3, SLC20A1, ARHGAP19, CIAPIN1, CLSPN, NOP16, BMP8B, RFC2, TUBA1C, PRDX1, RAD54L, CDC25C, HAUS6, OSM, CDK1, TIMM21, FBXW9, ULBP3, PDF, SSRP1, YWHAQ, NDUFB3, MKI67, EEF2KMT, CGNL1, ELOC, TROAP, TTI1, BRIP1, NUP35, RPS17, GINS4, CENPA, EEF1E1, TRAPPC4, CDC25A, PLXNA1, PRMT3, CKAP2L, PLD6, KNSTRN, KIF22, CCNB2, TBL3, PROCR, LSM4, MYC, PWP2, MALSU1, MTHFD1L, GAS6, COX7B, PSMD11, ABCF2, MRPL39, DUSP6, GALE, GLIPR2, RFWD3, SQLE, EIF5AL1, PEA15, MTBP, POLA1, YBX1, ADAMTS14, RIOX1, FAR2
Column: mmc3.xlsx-Gene_lists-Unnamed_27

Genes (486): RENBP, TNFSF14, CDK19, GLIPR1, PRCP, ATG16L2, BTG2, RASGRP4, TRANK1, AGO4, ARHGAP9, SYCP2, SYNE1, CSGALNACT1, PRAM1, ZFP14, TP53INP1, SARM1, KCNC3, LRRC37A3, ITGAX, NIPAL3, DTX4, NCAM2, ZFYVE28, ZNF83, NBPF12, SENP7, CAPN3, FHDC1, CASS4, DBP, GSTM2, SLFN5, NRG4, STXBP1, VWA5A, GSN, ANO8, KDM6B, GTF2IRD2, CNNM2, ZNF467, CD74, GGA2, IFI16, DST, PNPLA7, TMT1A, PDE1B, CIITA, KANSL1L, CUBN, TMEM63A, PABIR3, YPEL3, EVI2A, SLC35D2, HLA-E, FRMD4A, LMF1, PLAAT4, VPS9D1, IGSF6, CCDC17, SCARF1, RNF144B, ATP7A, PADI2, DISC1, BCL6, ARMCX4, STX7, PTAFR, INTS6L, TTLL3, ARTN, ZNF862, NLRP1, KCNQ3, PATL2, COL9A3, NECTIN4, ZNF658, SLCO3A1, KIT, DDIT4, IRF7, LILRB4, ITPRIPL2, CBLB, SAT2, C1QTNF6, CTSS, FGD3, ARHGAP26, TLR1, HSF4, FMO5, ANKRD10, TRPM4, SAT1, ABTB1, NHSL2, CFAP70, GADD45B, NAV1, RNF213, PLXNA3, ZNF610, PLIN5, RASD1, MANBA, GSDMB, BRD10, PARP12, GABARAPL1, NCALD, KLC4, PLB1, ST8SIA6, ATXN1, POLD4, KLHL24, JAML, NPHP3, YPEL5, IL16, L3MBTL1, CDK18, BMF, RMDN2, CES1, TLR6, ADAM8, PECAM1, SMAD3, PNISR, CCDC159, FBXO32, TIMP2, EFHC1, SOS2, ARHGAP25, PLD3, GCNT1, ZBTB20, CD37, HBP1, CD84, SYCP2L, ZNF713, TNFSF4, ZFYVE16, ZMYM6, DHX58, HEXIM1, TCP11L2, SPATA7, NCOA3, TBC1D17, TRIM66, PLD2, RASA4B, SOX5, CDK5RAP3, TXK, SP140L, ABCC2, DMXL1, EXD3, ATP10D, TOM1, BCO2, LILRA2, LRMDA, TP53I13, ENO3, SLC15A2, VAMP1, MEFV, NEIL1, BBS9, TBC1D2, EVL, CD36, SMIM14, CNR2, RPS6KA2, ZC3H6, MMP19, TIGAR, POU2F2, SLC17A5, ABHD8, LENG8, SLC49A4, VMAC, HLA-DRA, CCDC7, FRY, PREX1, ZMAT1, LRRC24, TESK2, BTN3A1, PRDM1, VAMP4, PAN2, HLA-DMB, GIMAP1, LEPR, UTY, ADCY4, TDRD7, CYTH4, NBPF11, GOLGA8M, TSGA10, PNRC1, DEPTOR, PARP10, SAMD8, NBPF14, KIAA0513, HERC3, PPM1M, ZNF181, ZNF514, CNTNAP1, PKIB, YPEL1, C5, EPAS1, HMOX1, LY86, COL9A2, DNAJC5B, GTF2IRD2B, CAPS, PMEPA1, RUFY4, FBXL20, C3, TTC14, NBPF1, AHCYL2, LRRC39, PAQR8, SORL1, HLA-DMA, RCBTB2, MS4A4E, CTSK, JAK2, REC8, KLHDC1, STAT2, NIPSNAP3B, MAP2K6, RNPC3, ZFAND3, P2RX1, YPEL2, ARHGEF40, PCMTD1, ZSCAN30, MS4A14, FGD2, ACACB, BMPR2, KCNE3, GOLGA8B, MYO15B, APBB3, DNASE1, ADA2, BCAS3, PLD1, RBMS2, ATG14, FAAH, PIK3IP1, SH3TC1, CCDC30, RBM44, FYB1, SLC4A8, GPR162, ANGPTL6, MPEG1, GABARAP, LRRC69, P2RX7, SEC31B, H6PD, TAS2R4, ZNF585A, SRD5A1, HLA-DQB1, ASAH1, PARP15, CSF1R, MYOM1, BNIP3L, MAPK8IP3, TFEB, SNX29, CBX7, JUP, VPS13B, PHAF1, CCDC191, ALDH2, CLEC2D, NBPF15, DENND4C, MX2, TXNIP, PTPRH, PFKFB2, SAMD9L, NMRK1, FAM228B, CHD2, CLHC1, SIRPB2, PCNX2, SERPINF1, GNS, RNF130, CATSPERG, CD44, ADCY6, H2AC7, SPAG8, MBD5, GPR146, PBXIP1, CAMK1D, SHFL, RSAD2, ZMAT3, EFCAB13, AMY2B, KCNQ1, AZIN2, CTSO, ERMAP, REPS2, SLC2A14, MAN2A2, ZNF251, COL7A1, RIN3, BCL3, RHOC, THEMIS2, ZNF846, DYNLT5, CCDC146, GVQW3, PSAP, CCDC88B, GIPR, TBX19, AK9, ZCWPW1, COL24A1, DACT3, RTN2, ABCA7, EZH1, RALGAPA2, ZNF461, ICAM4, CFP, F13A1, SEL1L3, MILR1, PHLDA1, AP1G2, CLIP2, CD244, ADRB2, SLC9A7, PLCB2, SCPEP1, CSF3R, DNAJB2, SERPINF2, EVI2B, AXL, WBP1, ERV3-1, ZNF493, ZNF836, PLEKHM3, SLC24A4, SH2D3C, ANKRA2, PIWIL4, SERPINI2, UTRN, GPCPD1, RSRP1, THBS3, GOLGA8H, TRIM52, ARC, FTH1, KLHDC8B, PCLO, MAP3K7CL, CARF, LGALS2, TPM2, AOAH, SWT1, NBPF10, ZNF391, PPP2R5B, ERO1B, VPS13C, IL10RA, COL18A1, KDM5D, ADAMTS10, DRC8, TGM5, HECTD4, IQSEC2, DNAJC4, H1-0, ZNF396, TRPM8, RFX8, PCP2, IL11RA, ACAD11, DNAAF9, IGIP, IGFLR1, CREBRF, RBM47, DPEP2, CALCOCO1, PTPRC, KIZ, BAIAP2, PELI2, SSBP2, ACSF2, GM2A, ECHDC2, RAP1GAP2, NAIP, CCT6B, KDM4C, CD86, NABP1, ITGB7, AOC1, DNAH1, PLCD1, KMT2C, AHNAK, TMEM176B, CNTN4, IL3RA, AIFM3, ACCS, ARL17B, ZNF117, CCNG2, DAPP1, SGK1, ABHD4, IL18, LILRB2, DNASE2, MAP3K12, GNG7, ZNF277, WDR49, AGRN
Column: mmc3.xlsx-Gene_lists-Both_cell_line_overlaps_with_10_nM_Gilteritinib

Genes (766): PACSIN3, CENPE, LY6E, ATP5MF, DLGAP5, ACAT2, RMI2, SUV39H2, TOMM40, ARHGEF39, KIF24, NIBAN1, ALDH18A1, PSMB3, PSMD1, CYCS, RUVBL1, CENPA, MCM8, BUB1, PIGW, DSCC1, CACYBP, FAAP24, CEP78, POLE2, DEPDC1B, DHFR, ZMYND19, FABP5, TCF19, SLC7A5, TOE1, TSPAN4, SURF4, ELAVL1, POLA2, RAB39A, PLK4, KIF4A, BTG3, HJURP, THOC3, RANGAP1, NCAPD3, CKAP4, H4C3, PLK1, FOSL1, CCDC34, RAC3, NCAPH, HSPBP1, TUBA4A, POP1, CHAC2, RAD51C, BCL2L12, OXCT1, NEMP1, NASP, DYRK3, RBBP8, H3C11, HMGB2, CALR, MAGOHB, DERL3, UBE2T, CENPP, VARS1, MMAB, TUBG1, SRM, CENPW, FBF1, JPT2, H2BC5, NUDT1, GINS3, TRIB3, H4C8, HSPA8, FSBP, NCAPG2, UNG, DTL, STOML2, UBE2S, SNRNP25, CCNE2, RAD51AP1, PFAS, NCS1, TACO1, MMS22L, RAD54B, RBFOX2, STIL, POP7, SPRY2, COXFA4L2, FIGNL1, RPA1, H2AC15, MIS18A, MAP3K6, CENPO, DUT, HELLS, H4C13, MT-ND6, L2HGDH, RRP9, C21orf58, RRP7A, FOXRED1, PDSS1, CCNF, CETN2, ASPM, TFDP1, MRPL20, TP73, RPA3, TUBB, SNRPB, SFXN1, POLD3, WDR62, HPDL, FADS2, RUMY3, AGMAT, RFC3, FKBP4, GAS6, SLBP, CBX2, LRP8, B4GALT2, SLC4A11, NUDT15, CENPU, H2BC11, CENPS, BIRC5, GPSM2, H2BC14, JPT1, CCDC86, MMD, TIMELESS, CDCA7L, RFC2, EEF1AKMT1, C1QBP, KIF23, UTP20, H4C9, EZR, AURKB, GRWD1, GEMIN4, FANCA, GRB10, MZT1, ACOT7, MAD2L2, H4C2, FAM111B, TOPBP1, CHAF1A, EIF5A, SPDL1, H2BC15, ZWILCH, ZNF280B, KIF20A, MCM2, PNO1, APBB2, TPX2, CCT2, RIBC2, NOLC1, CFAP20, SDF2L1, CKAP2L, DNAAF5, CDCA8, SSRP1, HIRIP3, ECT2, APOBEC3B, ZNF367, CD320, GALE, PDAP1, DIAPH3, RFWD3, FANCI, UHRF1, WDHD1, LDHA, COL27A1, GAL, H4C1, MCM5, SACK1D, HAUS8, SAPCD2, BLM, KNL1, SGO2, UQCRQ, TONSL, CDK1, ATP5MC1, POLR3K, GNPNAT1, HSPA9, BRCA2, MTBP, EEF1AKMT4, ZNF695, NDC1, DDN, GINS1, BMP8B, RECQL4, STMN1, UQCC2, CDT1, PSMG1, OSM, CCNB1, PRDX4, CDC25C, PGAP4, SKA1, ARPC5L, LONP1, BOLA3, RRM1, SLC7A1, MTHFD1, CDCA4, NDUFS5, ERCC6L, TYMS, LAPTM4B, ZWINT, PMP22, NUP35, TTK, TIPIN, NPM3, EPOP, HSPD1, HROB, DGCR8, RPP25, MIF, RAD1, H1-1, NET1, FBXO43, H2AC16, NANOS1, CTNNAL1, CDCA3, TEDC2, ACY1, ALG14, H2BC21, GINS2, PHF19, GGH, NAA50, DYNC2I2, PCNA, POGLUT3, IARS1, IPO4, LSM3, ASAP2, SPAG5, PRDM8, DCBLD2, RFC5, FARSA, SHMT1, PLXNA1, KATNB1, NUP107, H2BC7, CLSPN, DPH2, H4C5, PSMD11, PUS7, PRELID1, BUB1B, ESPL1, H2AC8, IPO11, SMC2, DDIAS, DLX1, NUP205, ZNF519, NDC80, PARP2, RBBP7, FADS1, RAD51, DTYMK, NEXN, MELK, SPATS2L, H3C12, H2AX, MKI67, CIP2A, PRDX1, TERT, ARHGAP11A, H2AC4, C8orf33, PGAM5, POLE3, KPNA2, KIF22, RPL39L, MCM3, CENPL, MRPL13, POLE, ORC6, SNRPC, POLR1F, TIMM50, YWHAH, DEK, WDR18, XRCC2, CHRNA5, GLRX5, SLAMF8, MEX3D, CENPN, TOMM5, TMPO, CENPK, ATAD3A, CHEK1, MRPL12, MCM7, SLC37A4, FDPS, VCP, RANBP1, NAP1L5, RUMY4, APOL4, GSTCD, LAS1L, FOXM1, CCDC150, SKA3, FANCC, EXOSC9, SASS6, CCDC124, MT1G, TIMM8A, HACD3, YWHAQ, CHAF1B, MRPS2, LRR1, NUDT8, USP54, CENPM, PTTG1, LRRC20, POLD1, PKMYT1, CENPH, KIF14, NBL1, TEDC1, TSR1, ATAD2, TREM1, CDC45, EBNA1BP2, AUNIP, H3C7, DCTPP1, BRCA1, CCT7, STON1, PLD6, RBL1, ZGRF1, AARS1, COCH, PAQR4, HAUS5, H2BC8, TXNDC17, PRPS1, LZTS1, KIF2C, INCENP, CDK2, DEPDC1, H3C1, NXT1, C4orf46, MANF, EXO1, MBOAT2, UBE2C, TRIP13, C9orf40, BATF3, HSP90AA1, CDC25A, KCNG1, GAR1, HSPH1, H2BC13, GRPEL2, TIMM21, BCAT1, STIP1, MSH6, PWP2, GMNN, MYBL1, H2AC14, MASTL, ITGB3BP, PSMC3IP, DARS2, CDCA2, BOP1, CDC20, RFC4, H4C4, PA2G4, CCND3, DNAJA1, HASPIN, DBN1, PI4K2B, DNA2, FANCB, RAD54L, USP1, FUOM, SLCO4A1, GPT2, TMEM237, SLC20A1, DNAJC9, ECE1, H2BC12, WDR90, PRMT1, PXMP2, ESCO2, CDR2L, NR2C2AP, ALOX12, DHCR7, H3C2, NUP188, CAMSAP2, NDUFAB1, WEE1, NETO2, PBK, PIM1, EIF4EBP1, NUDC, ATP6V0E2, NME1, PSAT1, MRTO4, E2F7, POLR2I, H2AC21, POC1A, YARS1, INAVA, KIF18B, IFRD2, LRRC59, MNS1, SNRPG, AHSA1, LYAR, AURKA, CDC7, POMP, TFAM, PAICS, MYBL2, ACTL6A, SLC39A14, WWC1, COMTD1, PTPN3, KCNK5, SLC1A5, H1-3, COQ3, FAIM, TUBB6, PSME3, BRIX1, SHCBP1, MCM10, WT1, HMMR, CCDC138, NSD2, POLR1G, SCD, RPL22L1, SLIRP, MSH2, OAF, NTHL1, CRELD2, TRAIP, THOP1, SLC39A8, TROAP, PHGDH, NOC4L, PSMD14, ERH, DDX11, POLQ, TNF, SLC2A3, SDC4, DDX21, CENPV, TUBB4B, CKS1B, CIT, SAE1, E2F1, CEP72, HMGB3, GALK1, CHCHD4, SKP2, VDAC1, GTSE1, HAT1, ORC1, SPR, H2BC17, CCNA2, PSMC3, CDKN3, TK1, LRRCC1, SPC25, XBP1, POLA1, BORA, HSPE1, TUBA1C, LIG1, PRC1, NIP7, HMGN2, RIOX1, HSD11B1, E2F8, NEFH, FANCD2, RUVBL2, GINS4, H2AC12, FBXO5, PPIH, FASN, SMYD5, PASK, CCNB2, NDUFA6, NUP155, MATK, H2AZ1, ETV4, CENPF, MRPS12, PIMREG, ETV5, ALDH1L2, GOLM1, PDIA4, CCL2, ICMT, TCOF1, RNF26, SLC43A3, ASF1B, GPC1, CEP55, PRPS2, TELO2, CCDC167, ZNRF3, XRCC6, DONSON, LCLAT1, CCDC137, CMSS1, RACGAP1, MIX23, B3GLCT, CENPX, HSPA4L, TAGLN2, PODXL2, PSRC1, CCT6A, CENPQ, E2F2, CDC25B, SUV39H1, RBM38, EPDR1, FIRRM, TTF2, TICRR, GPRIN1, KIF15, ULBP3, FERMT1, SLC16A1, H2AC11, ELOC, FANCG, GADD45GIP1, ANLN, NDUFAF2, ENDOD1, MAK16, H2AC13, LIN9, PROCR, H3C13, HYOU1, KIF11, EBP, NCAPG, SPC24, FEN1, CENPI, RAN, CKS2, NEK2, NDUFB6, CCNE1, TOP2A, HNRNPR, POLD2, BRIP1, NDUFS6, PHLPP2, MPHOSPH6, PYCR3, RRP36, POLR3G, SAAL1, TEX30, WDR76, H1-5, HNRNPAB, H3C10, NCAPH2, TUBA1B, DSN1, CHTF18, SLC38A5, KNTC1, PTRH1, SIGMAR1, ABCF2, TIMM10, LMNB1, LRRC45, HIP1R, XRCC3, ALYREF, SPATA33, RUMY2, PPIL1, SNRNP40, DUSP5, DHCR24, PRTN3, MRPL17, MTFR2, CABLES1, DOHH, GLO1, CCT5, CCDC15, IQGAP3, GCSH, DBF4, KIF18A, KNSTRN, PYCR1, MCM4, TMEM106C, H4C11, ASIC1, MCM6, NEIL3, SGO1, EME1, RRM2, SIVA1, PPP1R14B, NUTF2, PGAM1, ATAD5, PIF1, H2BC4, PRIM1, FAM81A, EEF1E1, C1orf198, CDCA5, GARS1, SLC25A10, GAMT, ZNF850, KIFC1, CSE1L, H2BC18, NUF2, DCLRE1B, CDC6, MAD2L1, H4C12, SMC1A, NHP2, PCLAF, LSM4, LMNB2, OIP5, GEMIN5
Column: mmc3.xlsx-Gene_lists-Unnamed_31

Genes (868): C18orf32, IGBP1, AGAP6, ATP7A, FRY, POU5F2, PIK3IP1, IGSF6, PSTPIP1, PSAP, PIWIL4, COL18A1, TBC1D2, NATD1, FMO5, CD244, TRPM4, PHKA2, SNX24, SLC2A14, SOX5, SSBP2, WASHC2C, TOM1L2, CRYL1, STX7, CX3CR1, GAPT, NOD2, ATP8A1, SERPINB1, P2RX7, RIN3, CYBB, TLR1, PCLO, VPS8, KIFC2, MAP3K8, KLLN, MCMDC2, PCP2, TLCD2, ARHGEF17, ABHD4, MSS51, CTTNBP2NL, SAT1, KIF26B, TMEM63A, NAIP, ATP10D, CCNG2, RAPGEF3, AGRN, UTY, SLC15A2, LRRC39, TMT1A, EFCAB13, STXBP1, CDK5RAP3, CAST, ZNF302, ALDH2, LTC4S, VMAC, KCNQ1, ST8SIA6, PNRC1, SOS2, CALCOCO1, RHOC, SELPLG, GPNMB, SQSTM1, PPM1L, KDM7A, SHFL, ZNF846, TLR5, GPR146, DNAI4, ZNF33B, MS4A4E, PARP10, CLHC1, GPR18, H2AC7, ISG20, NEK8, CRYGS, RAB11FIP1, CD36, APOLD1, AIFM3, PLD3, YPEL5, APLF, POLI, MTSS1, DCAF8, MYO1G, TFEB, LYST, ABCC6, RIGI, COL9A2, ATG16L2, PARP15, FUCA1, MARCHF1, ZNF117, FAM228B, ZSCAN30, ITGAM, C9orf72, PLCL1, GAS7, KLHL24, GOLGA8B, SH3BGRL, YPEL1, ACYP2, CSF3R, IRF7, GGA2, CATSPERG, NBPF12, NME8, CAPN3, PPFIBP1, LRRC25, SLC4A8, ALDH6A1, DPEP2, DNAJC5B, MMP19, GCNA, SAMD9L, PMEPA1, S100A8, SEMA6B, SPSB3, LILRA2, FYB1, VAMP1, DUSP22, GNMT, CBLB, CCT6B, IL11RA, ZCWPW1, ZNF585A, FERMT3, ALOX5, TMEM156, FRRS1, PNISR, KMT2C, C12orf76, HBP1, UNC80, CYP4V2, P4HTM, SIAE, SERPINI2, MYCBPAP, SLCO3A1, NMRK1, GABARAPL1, ATG14, ADAMTS2, SKIL, NEIL1, TSTD3P, HLA-E, VAMP4, SGK1, COL7A1, GSDMB, SDCCAG8, LILRB2, OPHN1, PGGHG, REPS2, PLK2, ZBTB4, DACT3, BCL3, ERCC6, ADAM28, AZIN2, ADRB2, GOLGA8K, RGL2, MIMS2, CCDC102B, SPAG8, ZNF397, ATXN1, CCDC191, BLTP1, DRC9, SNX29, GALT, DNASE1L1, PKIB, OPN3, PILRA, CTSS, RHPN1, NEU1, COL24A1, UBA7, PPP2R5B, HDAC10, JMJD1C, DYNLT5, EVI2B, CHN2, FGL2, SH2D3C, PELI2, PGPEP1, ADAM8, NCALD, CCDC159, PLEKHM3, CHI3L1, EFHC1, IFI6, KRCC1, PTGER4, CNOT6L, MSC, PLD2, HSF4, LMBRD1, SWT1, ABCA5, ZNF862, VNN1, KLHDC1, CAMK1D, ZMAT1, TMEM150A, SYCP2, ADCY6, ZNF836, DST, CTSB, OPRL1, OCEL1, SENP7, KANSL1L, MR1, PTEN, FIG4, SARM1, ZNF641, C11orf21, SYTL2, PTPN14, RWDD2A, RUFY4, TMEM71, SURF1, HLA-DMB, FOXO1, ARMCX4, BRWD1, FCGR2C, CFD, RIN2, MAP1LC3A, HEXIM1, KIZ, OFD1, PECAM1, CNTN4, DORIP1, HLA-DMA, GSTM2, BTG2, GOLGA8M, FRMD4A, MGAM2, CD84, KCTD7, AOAH, ZNF713, PREX1, HCK, FHDC1, RASD1, CDK19, CYBRD1, CAPG, GADD45G, PATL2, PLXDC2, BRD10, HLA-DRA, PTPRH, AKAP13, CLDN15, SIRT3, MAPK8IP3, LY86, IGFLR1, PADI2, ARL17B, RENBP, RNF144B, VPS45, TICAM1, ITGA6, LMBR1L, AXL, MANBA, LDLRAD4, ZFP2, RSPH3, SERAC1, KCNC3, R3HDM2, CLIP2, RABL2A, SH3TC1, PTPRO, MEFV, VSIR, NAGK, MYOM1, GIMAP1, ABCC2, ZMYM6, TSGA10, AGPAT4, TIGAR, PLCD1, PLD1, CATSPER1, ZNF688, WBP1, ZNF181, EXD3, HLA-DQB1, SENP6, MZF1, PCMTD1, OSBPL7, B3GNT7, COL9A3, DPYSL3, TRIM52, ZNF658, SYCP2L, CCDC7, STAT2, DAPK1, BAIAP2, ITPR2, SLC67A1, TAS2R4, HERC3, MBD5, P2RX1, GNS, MARK4, IFIH1, SAT2, CRTC1, ZNF493, BAZ2B, RSAD2, CD44, BCL6, IFFO1, ADA2, ITPKC, NIPSNAP3B, F11R, VPS9D1, BBS9, BLVRB, CFLAR, IQSEC2, BEND6, TMEM182, CBFA2T2, SMAD7, SPATA7, ITPRIPL2, C1QTNF6, LRRC28, TRMT9B, RAP1GAP2, CEACAM4, SLC15A3, RBKS, NCAM2, LOXL3, DYNC2H1, TLR8, TRPM8, MMP2, LACTB, GPRASP1, MS4A6A, LGALS2, SERPINI1, CTSO, ANO8, ADGRD1, TRIM66, MILR1, C11orf71, MAP3K12, ABTB1, BMF, ZFAND3, RABAC1, BCO2, GCNT1, PABIR3, FZD2, ZC3H6, FCRLA, RTN2, HECTD4, SYT17, JAG1, DEPTOR, HOXA6, TGM5, OGT, ADGRA2, ZNF391, CHRFAM7A, FLT3, ZNF461, ZNF396, TNN, APOBEC3H, CAPRIN2, GNG7, KDM3A, RAB37, UTS2, LRMDA, ICAM4, KIAA0513, ITGB7, TCP11L2, METAP1D, MAML3, TLR6, CCDC149, DOP1A, TRIM22, PLPP7, AHNAK, EVL, PLCB2, PLAAT4, IDUA, TMOD2, B3GALT4, CUBN, ACVR1, CPNE3, SLC49A4, CD74, SLITRK4, ZFYVE28, MPEG1, NECTIN4, TTC17, HEATR5B, PHLDA1, SMPD1, DRAM2, DENND4C, FGD2, ZNF880, VPS13B, IL3RA, CYB5D2, CIITA, BBS2, DHX58, ZER1, SLC9A7, AOC1, GRINA, METTL25B, ARHGEF40, REEP3, NAV1, GRN, CNTNAP1, JAK2, MIB2, KCTD21, MYO15B, SLC46A3, ADAM32, SIRPB2, TMEM176B, NBPF15, TNFSF4, JUP, DTX4, HERPUD2, KDM4C, GDPGP1, AHCYL2, HLA-A, FBXO32, GSN, OPLAH, KLHDC8B, ANKZF1, ACSF2, DNASE1, RALGAPA2, PAQR8, ADCY4, ZNF277, HOXA3, ZNF491, ATOSB, POU2F2, TESK2, PRCP, PPP1R21, SDSL, DISC1, CIROZ, KCNE3, PTPRC, SLC43A2, TBX19, RMDN2, PRDM1, MAN2A2, ANKAR, NRG4, ZNF34, PLD4, HMOX1, PFKFB4, DNAJC4, KLHL30, IL13RA1, MVP, CCS, AK9, GTF2IRD2, ARTN, KLRG1, BNIP3L, SH3YL1, CNR2, TTC14, GPR183, ACAD11, CES1, GVQW3, ZNF467, DNAH1, FCGR2B, MOSMO, APBB3, CD300LB, BTBD8, ENTPD1, CACNA2D3, ZNF554, C11orf68, KDM6B, KANTR, ABCA7, IRF9, ZFYVE26, TRAPPC5, COLGALT2, JAML, GPCPD1, SEL1L3, EDA2R, GPR162, ANKRD10, SLC35E2B, APOL3, CHD2, TCEA2, SPMIP4, RTL5, TP53I13, WDR45, TYROBP, MPP7, PCMTD2, U2AF1L4, ATOSA, PAN2, WDFY3, ANGPTL6, MS4A14, CREBRF, HESX1, MAP2K6, ECHDC2, SEC31B, SERPINF2, IFT20, FBXL8, PLEKHO1, SLC35D2, EVI2A, CCDC30, RNF130, ZNF251, RNPC3, TEP1, SULF2, FCAR, L3MBTL1, ANKRA2, PPARG, YPEL2, TAFA2, DAPP1, IFI16, CD37, ERV3-1, C1QTNF3, TRAPPC6A, LENG8, ACSS3, LRRC63, NIPAL3, RFX8, LEPR, WDR49, PDE1B, SYNPO, GOLGA8H, ZFP14, RNF213, NLRP1, MXD4, DRC8, RPS6KA2, AP1G2, PBXIP1, SMAD3, FAAH, SYNE1, RASGRP4, BEST1, PRKAR2B, PLXNA3, CTSK, PFKFB2, LMF1, CBX7, H6PD, KCNQ3, SLC17A5, ZFYVE16, BCAS3, ZBTB20, TNFSF14, CFP, FTH1, NBPF11, PEX6, GOLGA8S, AMY2B, UTRN, LAMA2, MAP3K7CL, CSF1R, DEPP1, FGD3, TLR4, RBMS2, ZNF610, LRRC69, PHAF1, ERMAP, CNNM2, REC8, SORL1, THEMIS2, DSC2, GLIPR1, NUDT6, CCDC88B, H1-0, BTN3A1, NBPF14, F13A1, ENO3, ADSS1, RBM4, OTUD1, ZNF763, NABP1, IL18, NCOA3, MIEF2, TDRD7, POLD4, NBPF1, GTF2IRD2B, CSF2RA, NPHP3, ARC, RBM44, BMPR2, TFAP2E, HLA-F, SLC24A4, TP53INP1, CD86, HGSNAT, PCNX2, PPM1M, TMEM106A, WDR31, C3, MTMR3, CPNE8, CARF, LPAR6, PTAFR, RASA4B, SCARF1, GPR141, MOB3C, MINDY1, CES4A, DNAJB2, IL10RA, PARP12, ACTA2, PTPN22, C2orf92, TRANK1, ITGAX, CLEC2D, ADA, TXNIP, CSGALNACT1, PLIN5, ASAH1, EZH1, SAMD8, TFE3, ZNF334, PLB1, SERTAD1, CCDC146, TRAF3IP3, CYTH4, PAIP2B, SLC49A3, CYLD, ICAM3, CAPS, DNASE2, SERPINF1, C5, CASS4, YPEL3, ARHGAP25, TPM2, KDM5D, DDIT4, LILRB4, RNF215, ADAMDEC1, TBC1D17, ADAMTS10, ARHGAP26, AFF3, VWA5A, INTS6L, ZNF83, DNAAF9, FBXO25, AP5B1, ABHD8, DMXL1, TTYH2, NBPF10, DUSP10, SIGLEC14, TMEM42, AGO4, LGALS3, KIF13A, FCGRT, RNF19B, ACCS, DIRAS1, RSRP1, TXK, SMIM14, ERO1B, MX2, FBXL20, GABARAP, ZMAT3, CCDC17, RFNG, VPS13C, GM2A, TTLL3, ATP6V0A1, KLC4, ACACB, ANXA4, KIT, DBP, SLC25A29, CFAP70, RCBTB2, TSPAN32, GIPR, PRAM1, LRRC37A3, RBM47, SEPSECS, RELB, ANKRD18B, NFKB2, C6orf163, GADD45B, SRD5A1, SP140L, TIMP2, CFAP92, BIRC3, ARHGEF3, CDK18, LRRC24, IGIP, MARCHF2, ARHGAP9, EPAS1, GAB2, NHSL2, OAS1, TOM1, ZNF514, IL16, ARSD, PLAAT3, SCPEP1, SLFN5, PNPLA7, THBS3
Column: mmc3.xlsx-Gene_lists-MOLM14_gene_lists

Paper: PMC11024925 (part 3 of 7)
